Paper: PMC11358987
Gene lists read by software from the paper's tables and supplementary files (Rummagene). Names were converted to human gene symbols, whatever the organism studied; row order is not kept.

Column: viruses-16-01243.nxml-Table_2-Membrane_Fusion_Entry_Protein
Genes (5): ACE2 DPP4 HSPA5 NRP1 TMPRSS2
